Paper: PMC6147791
Gene lists read by software from the paper's tables and supplementary files (Rummagene). Names were converted to human gene symbols, whatever the organism studied; row order is not kept.

Column: 41389_2018_82_MOESM1_ESM.docx-0-ENSEMBL_ID
Caption: Supplementary table 1
Genes (18): FGF1 FGFR3 FGFR1 FGF7 FGFR4 ACTB CCL2 HGF MMP2 FGF17 CXCL8 RPS14 PLAUR FGFR2 CCN2 NRG3 FGF2 IL6
